Paper: PMC11294570
Gene lists read by software from the paper's tables and supplementary files (Rummagene). Names were converted to human gene symbols, whatever the organism studied; row order is not kept.

Column: 41419_2024_Article_6947.nxml-Table_4-Receptor
Genes (11): TLR2, FPR1, HMGB1, TLR9, CLEC9A, CD36, TLR3, SCARF1, TLR4, TLR7, CLEC2D
